Source: Rummagene, which extracts columns of genes from supplementary tables. Genes are given as human symbols even where the study used another organism, and not in the table's order.

Genes (7): MMP16, LY96, CXCL8, COX7B, ROCK1, FABP4, TFPI2
Column: ijms-19-00293.nxml--Gene_Symbol
Caption: 10−5. The most differentially expressed genes affected by metformin under hyperglycemia-CoCl2 are summarized in **Table 1**  The top differentially expressed genes in HUVEC treated with metformin and exposed to hyperglyemia-CoCl2SNORA20SNORD45CMALAT1ROCK1CDR1CXCL8COX7BMMP16FABP4LY96TFPI2

Paper: PMC5796238
